Paper: PMC6139224
Source: Rummagene, which extracts columns of genes from supplementary tables. Genes are given as human symbols even where the study used another organism, and not in the table's order.

Column: IJR2018-7342472.nxml--Unnamed_1
Caption: (b) 8 downregulated MeDEGs identified in SScCXCR6F2RFYNPAG1PRF1PRKCHRASSF5RUNX3
Genes (9): IFI30, IFI35, IFITM3, JAK1, NCR3, NKTR, PRF1, S100A11, STAT4

Column: IJR2018-7342472.nxml--Unnamed_0
Caption: (b) 8 downregulated MeDEGs identified in SScCXCR6F2RFYNPAG1PRF1PRKCHRASSF5RUNX3
Genes (8): CXCR6, F2R, FYN, PAG1, PRF1, PRKCH, RASSF5, RUNX3

Column: 7342472.f4.xlsx-hypomethylated_sites-Unnamed_3; 7342472.f4.xlsx-hypomethylated_genes-Unnamed_1
Caption: Supplementary Table 3: the complete list of differentially methylated positions (DMPs) identified in PBMC of SSc patients  Click here for additional data file
Genes (501): ACACA, ACAD11, ADAMTS14, ADAP1, ADGRE1, ADIPOR2, ADISSP, ADORA3, AFF1, AFG2A, AGAP3, AGO3, AHNAK, AKNA, AMBRA1, ANKFN1, ANKFY1, ANKRD1, ANKRD22, ANKRD50, AP1G1, APMAP, APP, ARHGAP18, ARHGEF10, ARID1B, ASAP1, ASPH, ASXL2, ATF7, ATP8B4, ATXN7, AVIL, AXIN1, BABAM2, BACH1, BCAS3, BMF, BMPR1A, BORCS6, BRD4, C10orf105, C11orf42, C16orf89, C3AR1, C4BPA, CACHD1, CACNA1D, CACNA2D4, CAMK2G, CAMKK2, CASP6, CASQ2, CAST, CBS, CBX4, CCDC93, CCNY, CD300LB, CD302, CD34, CD44, CD59, CDC16, CDH1, CDK6, CDYL, CEP85L, CERS6, CHD6, CHD8, CHD9, CHST11, CHST15, CIBAR2, CIMAP1B, CLEC4A, CLEC5A, CLXN, CMPK2, CMSS1, CNTRL, COL23A1, COL28A1, COX10, CPB2, CPNE3, CPOX, CREB3L2, CRISPLD2, CS, CSGALNACT1, CSPP1, CSTA, CTNND1, CTSG, CTSZ, CUL2, CUX1, CYB5R2, CYRIB, DAGLB, DEDD, DEPDC1, DHODH, DIO1, DIP2B, DNM3, DOCK2, DPH5, DPYSL2, DRGX, DSE, DST, DSTYK, DUSP6, E2F3, EBPL, ECRG4, ECT2, EEA1, EIF4E3, EIF4G3, ELANE, ELL2, ELMO1, ELOC, ELOVL3, ENOX1, EP400, EPAS1, ERC1, ERCC3, ERI1, ERLIN1, ERN1, ESD, ETF1, ETNK1, ETS2, EXT1, FAM133B, FAM161B, FCAR, FCER1G, FCHSD2, FER1L5, FEZ2, FGGY, FIGN, FKBP5, FLT3, FNDC3B, FOXK1, FOXN3, FOXO3, FOXP1, FPGS, FRYL, FTO, FUT4, FXYD1, FYB1, GABPB1, GANC, GAS7, GCSAML, GFOD1, GJB2, GJB6, GMDS, GMPR, GNA12, GNG2, GNG7, GP9, GPD2, GPR21, GREB1, GSG1, GSTCD, GYPC, HCAR3, HDAC4, HDAC7, HELZ, HHLA2, HIF3A, HIPK3, HLA-DMB, HLA-DPB1, HLA-DRB1, HMGCL, HPGDS, HPS3, HRH4, HTR3A, HTRA4, IER5, IFFO1, IFI44, IFI44L, IFIT1, IFIT5, IFNGR2, IL10, IL1R2, IL21R, IL31RA, IMPDH1, INPP5A, INPP5D, IQCE, IRAK3, ITGAE, ITGB7, ITPR1, ITSN1, JAZF1, KANSL2, KAZALD1, KCNK5, KDM1A, KDM4A, KIAA0232, KIAA0930, KIF1B, KIF2A, KLHL5, KLHL8, KSR1, LAIR1, LAIR2, LANCL1, LAX1, LDAF1, LGALS3, LIMD1, LMTK1, LOXL1, LPP, LRIG1, LRRFIP1, LRRIQ3, LTBR, LYSET, LYZ, LZTS2, MAML2, MAML3, MANBA, MAP7, MBNL2, MBP, MCM2, ME3, MED12L, MED21, MEGF11, MIA2, MKNK1, MMS19, MORC3, MPO, MPZL1, MR1, MRPS23, MSH6, MTHFD1L, MVB12B, MX1, MXI1, MYB, MYH11, MYO1C, N4BP1, NAA25, NARF, NCAPG2, NCK1, NCK2, NCOR2, NEIL3, NFE2, NFIC, NIBAN1, NIPAL3, NKTR, NLRC5, NLRP3, NOL4L, NPC1, NR1I2, NRF1, NSFL1C, NXF1, OCSTAMP, P2RX1, P2RY12, PACS2, PALM, PARP12, PARP9, PARVG, PBX3, PCCA, PCMT1, PCYOX1, PCYT2, PDCD11, PDE6H, PDGFRB, PELI2, PGM1, PHACTR2, PHLPP1, PIGL, PIGY, PIP4P2, PITPNM2, PIWIL2, PLAUR, PLBD2, PLCH1, PLEC, PLET1, PLSCR1, PLXDC1, PLXNC1, PLXND1, PNKD, POLD3, PPA2, PPARG, PPCDC, PPP2R5E, PPT1, PRAG1, PRG2, PRKAA1, PRKAG2, PRKD3, PRKRIP1, PRMT7, PRTFDC1, PSMB9, PSRC1, PTEN, PXK, RAB10, RAB11FIP3, RAD51B, RAI1, RBM23, RBM33, RCOR1, RFTN2, RFX8, RGS6, RHEB, RIF1, RIN3, RNF220, RNH1, RNLS, RPN1, RREB1, RSAD2, RTN4, S1PR2, SAMD4A, SBF2, SCARB2, SDC2, SEC22A, SEC23B, SEL1L, SERGEF, SFXN5, SGPL1, SH2D3C, SHANK2, SHC1, SHE, SIRT5, SLAIN2, SLC12A7, SLC16A4, SLC23A1, SLC25A24, SLC25A32, SLC25A37, SLC26A1, SLC2A9, SLC43A2, SLC44A1, SLC7A8, SLC9D1, SLX9, SMIM15, SMYD3, SP1, SPATA31G1, SPI1, SPIDR, SPMIP2, SPMIP4, SPRED2, SPTBN1, SSBP3, SSH2, STAM, STIM1, STK38L, STX8, SULT1E1, SUSD6, SYNE1, SYNGAP1, SYNJ1, SYNJ2, SYTL3, TAF4, TAOK3, TBCD, TCF12, TEAD3, TET2, TEX2, TFDP1, THADA, TKFC, TLR6, TMCC1, TMEM100, TMEM131L, TMEM182, TMEM91, TMOD2, TNFAIP6, TNK2, TNRC6A, TNS3, TOMM70, TP53RK, TPD52, TPRG1, TRAF5, TRANK1, TRIB1, TRIM13, TRIM24, TRIM26, TRIM27, TRIM38, TSLP, TSPAN13, TSPAN18, TSPOAP1, TTC21B, TTC31, TTC7A, TTLL4, TTLL5, TUBGCP3, UBASH3B, UHRF1, UMODL1, USP24, USP38, VDAC2, VOPP1, VPS37C, VPS53, VPS54, VRK2, VWA8, WAC, WDFY1, WDFY2, WDR45B, WDR49, WIPF1, WIPI1, WIPI2, XPO7, XYLT1, YPEL5, ZDHHC14, ZDHHC2, ZEB2, ZFR, ZMYM4, ZMYND8, ZNF117, ZNF280D, ZNF385B, ZNF438, ZNF689, ZNFX1, ZYX

Column: 7342472.f4.xlsx-Top_10_hypomethylated_site-Supplementary_Table_3-3_Top_10_hypomethylated_sites
Caption: Supplementary Table 3: the complete list of differentially methylated positions (DMPs) identified in PBMC of SSc patients  Click here for additional data file
Genes (10): CMPK2, FOXK1, HLA-DPB1, HLA-DRB1, IFI44L, IFIT1, MAML3, MX1, PARP9, PLSCR1

Column: 7342472.f4.xlsx-hypermethylated_sites-Unnamed_3; 7342472.f4.xlsx-hypermethylated_genes-Unnamed_1
Caption: Supplementary Table 3: the complete list of differentially methylated positions (DMPs) identified in PBMC of SSc patients  Click here for additional data file
Genes (85): ADAM19, AGFG2, AIP, ANKFY1, ANKH, ANKRD11, ATP9B, BCAT1, CCDC57, CD247, CD81, CDC25B, CDC42BPB, COA1, COL18A1, CRTAM, CSK, CXCR6, CYRIB, D2HGDH, DAPK2, DCBLD1, DIABLO, DIP2C, EHD1, F2R, FASLG, FYN, GNG7, GPR65, GRK5, HECA, HLA-C, IL19, INPP5A, ITGAL, ITPKB, LAX1, LIME1, LPCAT1, LTA, LY9, MAST3, MGAT4A, MPHOSPH9, MPZL3, PAG1, PF4, PIEZO1, PIK3CD, PITPNM2, PPP1R18, PPP2R5A, PRF1, PRKCH, PTPN6, RASSF5, RCAN3, RPS11, RPS6KA2, RPTOR, RUNX3, S1PR1, SLC25A46, SPATA13, TAP1, TC2N, TNF, TNIP3, TRAF1, TRIM8, TRIT1, UBASH3A, UBR4, UCP2, UCP3, UPF3A, VOPP1, WDR1, ZAP70, ZBTB12, ZBTB32, ZC3H3, ZFP36L1, ZNF853

Column: 7342472.f4.xlsx-Top_10_hypermethylated_site-Supplementary_Table_3-6_Top_10_hypomethylated_sites
Caption: Supplementary Table 3: the complete list of differentially methylated positions (DMPs) identified in PBMC of SSc patients  Click here for additional data file
Genes (10): ATP9B, CD247, HLA-C, LAX1, LIME1, PF4, RCAN3, RPTOR, S1PR1, TRIM8

Column: 7342472.f4.xlsx-7genes_in_hyper_hypo_list-Unnamed_0
Caption: Supplementary Table 3: the complete list of differentially methylated positions (DMPs) identified in PBMC of SSc patients  Click here for additional data file
Genes (7): ANKFY1, CYRIB, GNG7, INPP5A, LAX1, PITPNM2, VOPP1

Column: 7342472.f5.xlsx-20_MeDEGs-Supplementary_Table_4-1_The_List_of_20_MeDEGs_and_the_genomic_distribution_of_altered_methylation_sites
Caption: Supplementary Table 5: the complete list of 20 MeDEGs in PBMC of SSc patients  Click here for additional data file
Genes (20): C3AR1, CIMAP1B, CSTA, CTSG, CTSZ, CXCR6, ELANE, F2R, FYN, LTBR, NFE2, PAG1, PLAUR, PRF1, PRKCH, RASSF5, RUNX3, SAMD4A, SPI1, ZYX

Column: 7342472.f5.xlsx-5_non-MeDEGs-Supplementary_Table_4-2_The_List_of_5_DEGs_that_demonstrated_positive_correlation_between_gene_expresion_and_methylation
Caption: Supplementary Table 5: the complete list of 20 MeDEGs in PBMC of SSc patients  Click here for additional data file
Genes (5): GNG2, HLA-C, MBP, NKTR, SPTBN1

Column: 7342472.f3.xlsx-DEG-Unnamed_0
Caption: Supplementary Table 2: the complete list of differentially expressed genes (DEGs) identified in PBMC of SSc patients  Click here for additional data file
Genes (417): ABCA13, ABCB1, ABHD17B, ABLIM1, ACP3, ACVRL1, ADAMTSL4, ADAP2, ADM, AGAP1, AGPAT2, AGTRAP, AKIRIN1, ALDH3B1, AMY1B, ANG, ANKRD33, ANKRD36, ARG1, ARID4B, ARL4C, ASGR2, ATP6V0B, AUTS2, BCL11B, BEX1, BLVRB, BPI, BRD10, BRI3, BRWD1, BST1, BST2, C1QA, C1QB, C1QC, C1orf21, C2, C3AR1, C5AR1, CAMK2N1, CAPN7, CARNS1, CASP2, CASP8, CCR1, CCSER2, CCT6A, CD160, CD163, CD177, CD2, CD33, CD8A, CD96, CDA, CDC14B, CDC42EP2, CDC42SE2, CEACAM1, CEACAM6, CEBPD, CEBPE, CELF2, CEP120, CEP78, CFP, CHST13, CIMAP1B, CLDND2, CLEC2D, CLEC3B, CLEC4C, CLEC4D, CLIP4, COL17A1, COL6A2, COLGALT2, COLQ, CRY1, CSTA, CTBP1, CTSG, CTSZ, CXCR6, CYSTM1, DCAF16, DEFA1, DEFA1B, DEFA3, DOCK9, DOK3, DPAGT1, DSC2, DTD2, DYRK1A, DYRK2, DYSF, ECHDC3, ECM1, EFCAB11, EIF4B, EIF4G2, ELANE, ELAPOR2, ENPP3, ENPP4, ENPP5, EOMES, EPB41, ERBIN, ERP44, ETS1, F2R, FAH, FAM3C, FBN2, FBXL17, FBXO3, FBXO32, FCGR1A, FCN1, FCRL3, FCRL6, FEZ1, FGF9, FPR1, FXN, FXYD6, FYN, G3BP1, GAB1, GALNT12, GASK1B, GK5, GLB1L2, GNA15, GNG2, GNLY, GOLGA7, GPBAR1, GPHRA, GPM6B, GRIP2, GRN, GZMK, H1-0, H2AC18, H2AC20, HCK, HDC, HK3, HLA-C, HLTF, HNRNPA1, HNRNPDL, HOMER3, HOPX, HP, HPSE, HSPA1A, IFI27, IFI30, IFI35, IFITM3, IGFBP2, IGSF6, IL12RB1, IL7R, JAK1, KAT6B, KIAA0319L, KIR2DL3, KIR2DL5A, KIR2DS1, KIR2DS3, KIR2DS4, KIR3DL1, KLF12, KLHDC8B, KLHL3, KLRB1, KLRC1, KLRC2, KLRC3, KLRD1, KLRF1, KLRG1, KMT2C, LCN2, LILRA5, LINS1, LMO2, LRG1, LRP3, LST1, LTBR, LY96, MACF1, MAEA, MAFB, MAGED1, MAP2K6, MAP3K7, MAT2B, MATK, MATR3, MBP, MCEMP1, MCOLN2, MCTP2, MDFIC, MEFV, MGST1, MIA3, MRFAP1L1, MS4A4A, MSRB1, MTARC1, MYBPC3, MYL9, NACC2, NCALD, NCF2, NCF4, NCR3, NECTIN2, NEK7, NFATC3, NFE2, NFX1, NIBAN2, NKTR, NLRC3, NLRP12, NMT2, NOD2, NR2C1, NR2C2, NSG1, NXPE3, OAF, OLFM4, OPLAH, ORM1, OSCAR, OTOF, P2RY2, P2RY8, PACSIN1, PAFAH2, PAG1, PAQR4, PARP15, PARP8, PASK, PCMTD2, PDCD4, PDE4D, PDE7A, PDGFD, PDLIM7, PFKFB4, PIK3C2A, PIK3IP1, PIK3R1, PILRA, PITPNC1, PJA1, PKD2L1, PLAUR, PLEKHA1, PLEKHA3, PLXNB2, PNPLA1, POLR1E, POT1, PPIA, PPM1B, PPP1R8, PPP2R2B, PPP2R5C, PRAM1, PRF1, PRKCH, PRSS23, PTCH1, PTGDR, PTPRC, PYCARD, PYHIN1, QSOX1, RAB34, RAD17, RAE1, RAP1GDS1, RASSF5, RBM47, RBP7, RENBP, RETREG1, REV3L, RHOB, RHOBTB3, RIN2, RNASE1, RNASE2, RNASE3, RNF135, ROGDI, ROPN1L, RPS23, RRAGD, RUNX3, RYK, S100A11, S1PR5, SAMD3, SAMD4A, SATB1, SAXO6, SCAMP5, SCD5, SCML4, SCP2, SERPINB2, SERPINB9, SERTAD1, SESN1, SFMBT1, SH3KBP1, SIGLEC16, SIGLEC5, SIRPA, SKAP1, SLAIN1, SLAMF6, SLC11A1, SLC12A2, SLC16A3, SLC22A4, SLC38A1, SLC4A7, SLC7A6, SLFN13, SLPI, SMAP1, SMARCD3, SMC4, SMCO4, SNAP23, SNRPD3, SNTB2, SON, SPI1, SPTBN1, SRPK2, STAT4, SULT1A1, SYNE2, SYNRG, SYTL2, TACSTD2, TARP, TAS2R45, TASOR, TBC1D2, TCERG1, TCF7, TCN2, TGFBR3, TGM2, THEM4, THEMIS2, TIGIT, TMEM167A, TNFRSF21, TNFSF13B, TNIK, TNRC6C, TOR4A, TP53I3, TRIM23, TRIM51, TRIM61, TRIM7, TRPC1, TSPO, TTC13, TTYH3, TULP4, TXK, UBTD1, UNC93B1, USP14, USP22, VPS13A, VPS13C, XPOT, YIF1B, YPEL1, YWHAZ, ZBTB16, ZBTB38, ZFP82, ZFX, ZMAT3, ZMYM2, ZNF121, ZNF286A, ZNF30, ZNF365, ZNF429, ZNF827, ZNF831, ZNF84, ZYX

Column: 7342472.f3.xlsx-DEG-Unnamed_2
Caption: Supplementary Table 2: the complete list of differentially expressed genes (DEGs) identified in PBMC of SSc patients  Click here for additional data file
Genes (425): ABCA13, ABCB1, ABHD17B, ABLIM1, ACP3, ACVRL1, ADAMTSL4, ADAP2, ADM, AGAP1, AGPAT2, AGTRAP, AKIRIN1, ALDH3B1, AMY1B, ANG, ANKRD33, ANKRD36, ARG1, ARID4B, ARL4C, ASGR2, ATP6V0B, AUTS2, BCL11B, BEX1, BLVRB, BPI, BRD10, BRI3, BRWD1, BST1, BST2, C1QA, C1QB, C1QC, C1orf21, C2, C3AR1, C5AR1, CAMK2N1, CAPN7, CARNS1, CASP2, CASP8, CCR1, CCSER2, CCT6A, CD160, CD163, CD177, CD2, CD33, CD8A, CD96, CDA, CDC14B, CDC42EP2, CDC42SE2, CEACAM1, CEACAM6, CEBPD, CEBPE, CELF2, CEP120, CEP78, CFP, CHST13, CIMAP1B, CLDND2, CLEC2D, CLEC3B, CLEC4C, CLEC4D, CLIP4, COL17A1, COL6A2, COLGALT2, COLQ, CRY1, CSTA, CTBP1, CTSG, CTSZ, CXCR6, CYSTM1, DCAF16, DEFA1, DEFA1B, DEFA3, DOCK9, DOK3, DPAGT1, DSC2, DTD2, DYRK1A, DYRK2, DYSF, ECHDC3, ECM1, EFCAB11, EIF4B, EIF4G2, ELANE, ELAPOR2, ENPP3, ENPP4, ENPP5, EOMES, EPB41, ERBIN, ERP44, ETS1, F2R, FAH, FAM3C, FBN2, FBXL17, FBXO3, FBXO32, FCGR1A, FCN1, FCRL3, FCRL6, FEZ1, FGF9, FPR1, FXN, FXYD6, FYN, G3BP1, GAB1, GALNT12, GASK1B, GK5, GLB1L2, GNA15, GNG2, GNLY, GOLGA7, GPBAR1, GPHRB, GPM6B, GRIP2, GRN, GZMK, H1-0, H2AC18, H2AC20, HCK, HDC, HIPK2, HK3, HLA-C, HLTF, HNRNPA1, HNRNPDL, HOMER3, HOPX, HP, HPSE, HSPA1A, IFI27, IFI30, IFI35, IFITM3, IGFBP2, IGSF6, IL12RB1, IL7R, JAK1, KAT6B, KIAA0319L, KIR2DL3, KIR2DL5A, KIR2DS1, KIR2DS3, KIR2DS4, KIR3DL1, KLF12, KLHDC8B, KLHL3, KLRB1, KLRC1, KLRC2, KLRC3, KLRD1, KLRF1, KLRG1, KMT2C, LCN2, LILRA5, LINS1, LMO2, LRG1, LRP3, LRRC26, LST1, LTBR, LY96, MACF1, MAEA, MAFB, MAGED1, MAP2K6, MAP3K7, MAT2B, MATK, MATR3, MBP, MCEMP1, MCOLN2, MCTP2, MDFIC, MEFV, MGST1, MIA3, MRFAP1L1, MS4A4A, MSRB1, MYBPC3, MYL9, NACC2, NCALD, NCF2, NCF4, NCR3, NECTIN2, NEK7, NFATC3, NFE2, NFX1, NIBAN2, NKTR, NLRC3, NLRP12, NMT2, NOD2, NR2C1, NR2C2, NSG1, NXPE3, OAF, OLFM4, OPLAH, ORM1, OSCAR, OTOF, P2RY2, P2RY8, PACSIN1, PAFAH2, PAG1, PAQR4, PARP15, PARP8, PASK, PCMTD2, PDCD4, PDE4D, PDE7A, PDGFD, PDLIM7, PFKFB4, PIK3C2A, PIK3IP1, PIK3R1, PILRA, PITPNC1, PJA1, PKD2L1, PLAUR, PLBD1, PLEKHA1, PLEKHA3, PLXNB2, PNPLA1, POLR1E, POT1, PPIA, PPM1B, PPP1R8, PPP2R2B, PPP2R5C, PRAM1, PRF1, PRKCH, PRSS23, PTCH1, PTGDR, PTPRC, PYCARD, PYHIN1, QSOX1, RAB34, RAB44, RAD17, RAE1, RAP1GDS1, RASSF5, RBM47, RBP7, RENBP, RETREG1, REV3L, RHOB, RHOBTB3, RIN2, RNASE1, RNASE2, RNASE3, RNF135, ROGDI, ROPN1L, RORA, RPS23, RRAGD, RUNX3, RYK, S100A11, S1PR5, SAMD3, SAMD4A, SATB1, SAXO6, SCAMP5, SCD5, SCML4, SCP2, SERPINB2, SERPINB9, SERTAD1, SESN1, SFMBT1, SH3KBP1, SIGLEC16, SIGLEC5, SIRPA, SKAP1, SLAIN1, SLAMF6, SLC11A1, SLC12A2, SLC16A3, SLC16A7, SLC22A4, SLC38A1, SLC4A7, SLC7A6, SLFN13, SLPI, SMAP1, SMARCD3, SMC4, SMCO4, SNAP23, SNRPD3, SNTB2, SON, SPI1, SPTBN1, SRPK2, STAT4, SULT1A1, SYNE2, SYNRG, SYTL2, TACSTD2, TARP, TAS2R45, TASOR, TBC1D2, TCERG1, TCF7, TCN2, TGFBR3, TGM2, THEM4, THEMIS2, TIGIT, TMEM167A, TNFRSF21, TNFSF13B, TNIK, TNRC6C, TOR4A, TP53I3, TRIM23, TRIM51, TRIM61, TRIM7, TRPC1, TSPO, TTC13, TTYH3, TULP4, TXK, TXLNG, TYMP, UBTD1, UNC93B1, USP14, USP22, VPS13A, VPS13C, XPOT, YIF1B, YME1L1, YPEL1, YWHAZ, ZBTB16, ZBTB38, ZFP82, ZFX, ZMAT3, ZMYM2, ZNF121, ZNF286A, ZNF30, ZNF365, ZNF429, ZNF827, ZNF831, ZNF84, ZYX

Column: 7342472.f3.xlsx-Downregulated_probes-Unnamed_0
Caption: Supplementary Table 2: the complete list of differentially expressed genes (DEGs) identified in PBMC of SSc patients  Click here for additional data file
Genes (250): ABCB1, ABHD17B, ABLIM1, AGAP1, AKIRIN1, ANKRD36, ARID4B, ARL4C, AUTS2, BCL11B, BRD10, BRWD1, C1orf21, CAMK2N1, CAPN7, CARNS1, CASP2, CASP8, CCSER2, CCT6A, CD160, CD2, CD8A, CD96, CDC14B, CDC42SE2, CELF2, CEP120, CEP78, CLDND2, CLEC2D, CLEC4C, CLIP4, COL6A2, COLGALT2, COLQ, CRY1, CTBP1, CXCR6, DCAF16, DOCK9, DPAGT1, DTD2, DYRK1A, DYRK2, EIF4B, EIF4G2, ELAPOR2, ENPP3, ENPP4, ENPP5, EOMES, EPB41, ERBIN, ERP44, ETS1, F2R, FAM3C, FBXL17, FBXO3, FBXO32, FCRL3, FCRL6, FEZ1, FGF9, FXN, FYN, G3BP1, GAB1, GALNT12, GK5, GLB1L2, GNG2, GNLY, GOLGA7, GPHRA, GPHRB, GPM6B, GZMK, HDC, HLTF, HNRNPA1, HNRNPDL, HOPX, IL12RB1, IL7R, JAK1, KAT6B, KIAA1671, KIR2DL3, KIR2DL5A, KIR2DS1, KIR2DS3, KIR2DS4, KIR3DL1, KLF12, KLHL3, KLRB1, KLRC1, KLRC2, KLRC3, KLRD1, KLRF1, KLRG1, KMT2C, LINS1, MACF1, MAEA, MAGED1, MAP2K6, MAP3K7, MAT2B, MATK, MATR3, MBP, MCOLN2, MCTP2, MDFIC, MIA3, MRFAP1L1, NCALD, NCR3, NEK7, NFATC3, NFX1, NKTR, NLRC3, NMT2, NR2C1, NR2C2, NSG1, NXPE3, P2RY8, PACSIN1, PAFAH2, PAG1, PARP15, PARP8, PASK, PCMTD2, PDCD4, PDE4D, PDE7A, PDGFD, PIK3C2A, PIK3IP1, PIK3R1, PITPNC1, PJA1, PLEKHA1, PLEKHA3, POLR1E, POT1, PPIA, PPM1B, PPP1R8, PPP2R2B, PPP2R5C, PRF1, PRIM2, PRKCH, PRSS23, PTCH1, PTGDR, PTPRC, PYHIN1, RAD17, RAE1, RAP1GDS1, RASSF5, RETREG1, REV3L, RGPD8, RHOBTB3, RPS23, RUNX3, RYK, S1PR5, SAMD3, SATB1, SAXO6, SCAMP5, SCD5, SCML4, SCP2, SERPINB9, SESN1, SFMBT1, SH3KBP1, SKAP1, SLAIN1, SLAMF6, SLC12A2, SLC38A1, SLC4A7, SLC7A6, SLFN13, SMAP1, SMC4, SNAP23, SNRPD3, SNTB2, SON, SPTBN1, SRP54, SRPK2, STAT4, SYNE2, SYNRG, SYTL2, TARP, TAS2R45, TASOR, TCERG1, TCF7, TGFBR3, THEM4, TIGIT, TNFRSF21, TNIK, TNRC6C, TRIM23, TRIM51, TRIM61, TRPC1, TTC13, TULP4, TXK, USP14, USP22, VPS13A, VPS13C, XPOT, YPEL1, YWHAZ, ZBTB16, ZBTB38, ZFP82, ZFX, ZMAT3, ZMYM2, ZNF121, ZNF136, ZNF286A, ZNF30, ZNF365, ZNF429, ZNF827, ZNF831, ZNF84

Column: 7342472.f3.xlsx-Downregulated_probes-Supplementary_Table_2-2_List_of_down-regulated_probes; 7342472.f3.xlsx-Downregulated_genes-Supplementary_Table_2-3_List_of_down-regulated_genes
Caption: Supplementary Table 2: the complete list of differentially expressed genes (DEGs) identified in PBMC of SSc patients  Click here for additional data file
Genes (250): ABCB1, ABHD17B, ABLIM1, AGAP1, AKIRIN1, ANKRD36, ARID4B, ARL4C, AUTS2, BCL11B, BRD10, BRWD1, C1orf21, CAMK2N1, CAPN7, CARNS1, CASP2, CASP8, CCSER2, CCT6A, CD160, CD2, CD8A, CD96, CDC14B, CDC42SE2, CELF2, CEP120, CEP78, CLDND2, CLEC2D, CLEC4C, CLIP4, COL6A2, COLGALT2, COLQ, CRY1, CTBP1, CXCR6, DCAF16, DOCK9, DPAGT1, DTD2, DYRK1A, DYRK2, EIF4B, EIF4G2, ELAPOR2, ENPP3, ENPP4, ENPP5, EOMES, EPB41, ERBIN, ERP44, ETS1, F2R, FAM3C, FBXL17, FBXO3, FBXO32, FCRL3, FCRL6, FEZ1, FGF9, FXN, FYN, G3BP1, GAB1, GALNT12, GK5, GLB1L2, GNG2, GNLY, GOLGA7, GPHRB, GPM6B, GZMK, HDC, HIPK2, HLTF, HNRNPA1, HNRNPDL, HOPX, IL12RB1, IL7R, JAK1, KAT6B, KIR2DL3, KIR2DL5A, KIR2DS1, KIR2DS3, KIR2DS4, KIR3DL1, KLF12, KLHL3, KLRB1, KLRC1, KLRC2, KLRC3, KLRD1, KLRF1, KLRG1, KMT2C, LINS1, LRRC26, MACF1, MAEA, MAGED1, MAP2K6, MAP3K7, MAT2B, MATK, MATR3, MBP, MCOLN2, MCTP2, MDFIC, MIA3, MRFAP1L1, NCALD, NCR3, NEK7, NFATC3, NFX1, NKTR, NLRC3, NMT2, NR2C1, NR2C2, NSG1, NXPE3, P2RY8, PACSIN1, PAFAH2, PAG1, PARP15, PARP8, PASK, PCMTD2, PDCD4, PDE4D, PDE7A, PDGFD, PIK3C2A, PIK3IP1, PIK3R1, PITPNC1, PJA1, PLEKHA1, PLEKHA3, POLR1E, POT1, PPIA, PPM1B, PPP1R8, PPP2R2B, PPP2R5C, PRF1, PRKCH, PRSS23, PTCH1, PTGDR, PTPRC, PYHIN1, RAD17, RAE1, RAP1GDS1, RASSF5, RETREG1, REV3L, RHOBTB3, RORA, RPS23, RUNX3, RYK, S1PR5, SAMD3, SATB1, SAXO6, SCAMP5, SCD5, SCML4, SCP2, SERPINB9, SESN1, SFMBT1, SH3KBP1, SKAP1, SLAIN1, SLAMF6, SLC12A2, SLC16A7, SLC38A1, SLC4A7, SLC7A6, SLFN13, SMAP1, SMC4, SNAP23, SNRPD3, SNTB2, SON, SPTBN1, SRPK2, STAT4, SYNE2, SYNRG, SYTL2, TARP, TAS2R45, TASOR, TCERG1, TCF7, TGFBR3, THEM4, TIGIT, TNFRSF21, TNIK, TNRC6C, TRIM23, TRIM51, TRIM61, TRPC1, TTC13, TULP4, TXK, TXLNG, USP14, USP22, VPS13A, VPS13C, XPOT, YME1L1, YPEL1, YWHAZ, ZBTB16, ZBTB38, ZFP82, ZFX, ZMAT3, ZMYM2, ZNF121, ZNF286A, ZNF30, ZNF365, ZNF429, ZNF827, ZNF831, ZNF84

Column: 7342472.f3.xlsx-Downregulated_genes-Unnamed_0
Caption: Supplementary Table 2: the complete list of differentially expressed genes (DEGs) identified in PBMC of SSc patients  Click here for additional data file
Genes (244): ABCB1, ABHD17B, ABLIM1, AGAP1, AKIRIN1, ANKRD36, ARID4B, ARL4C, AUTS2, BCL11B, BRD10, BRWD1, C1orf21, CAMK2N1, CAPN7, CARNS1, CASP2, CASP8, CCSER2, CCT6A, CD160, CD2, CD8A, CD96, CDC14B, CDC42SE2, CELF2, CEP120, CEP78, CLDND2, CLEC2D, CLEC4C, CLIP4, COL6A2, COLGALT2, COLQ, CRY1, CTBP1, CXCR6, DCAF16, DOCK9, DPAGT1, DTD2, DYRK1A, DYRK2, EIF4B, EIF4G2, ELAPOR2, ENPP3, ENPP4, ENPP5, EOMES, EPB41, ERBIN, ERP44, ETS1, F2R, FAM3C, FBXL17, FBXO3, FBXO32, FCRL3, FCRL6, FEZ1, FGF9, FXN, FYN, G3BP1, GAB1, GALNT12, GK5, GLB1L2, GNG2, GNLY, GOLGA7, GPHRA, GPM6B, GZMK, HDC, HLTF, HNRNPA1, HNRNPDL, HOPX, IL12RB1, IL7R, JAK1, KAT6B, KIR2DL3, KIR2DL5A, KIR2DS1, KIR2DS3, KIR2DS4, KIR3DL1, KLF12, KLHL3, KLRB1, KLRC1, KLRC2, KLRC3, KLRD1, KLRF1, KLRG1, KMT2C, LINS1, MACF1, MAEA, MAGED1, MAP2K6, MAP3K7, MAT2B, MATK, MATR3, MBP, MCOLN2, MCTP2, MDFIC, MIA3, MRFAP1L1, NCALD, NCR3, NEK7, NFATC3, NFX1, NKTR, NLRC3, NMT2, NR2C1, NR2C2, NSG1, NXPE3, P2RY8, PACSIN1, PAFAH2, PAG1, PARP15, PARP8, PASK, PCMTD2, PDCD4, PDE4D, PDE7A, PDGFD, PIK3C2A, PIK3IP1, PIK3R1, PITPNC1, PJA1, PLEKHA1, PLEKHA3, POLR1E, POT1, PPIA, PPM1B, PPP1R8, PPP2R2B, PPP2R5C, PRF1, PRKCH, PRSS23, PTCH1, PTGDR, PTPRC, PYHIN1, RAD17, RAE1, RAP1GDS1, RASSF5, RETREG1, REV3L, RHOBTB3, RPS23, RUNX3, RYK, S1PR5, SAMD3, SATB1, SAXO6, SCAMP5, SCD5, SCML4, SCP2, SERPINB9, SESN1, SFMBT1, SH3KBP1, SKAP1, SLAIN1, SLAMF6, SLC12A2, SLC38A1, SLC4A7, SLC7A6, SLFN13, SMAP1, SMC4, SNAP23, SNRPD3, SNTB2, SON, SPTBN1, SRPK2, STAT4, SYNE2, SYNRG, SYTL2, TARP, TAS2R45, TASOR, TCERG1, TCF7, TGFBR3, THEM4, TIGIT, TNFRSF21, TNIK, TNRC6C, TRIM23, TRIM51, TRIM61, TRPC1, TTC13, TULP4, TXK, USP14, USP22, VPS13A, VPS13C, XPOT, YPEL1, YWHAZ, ZBTB16, ZBTB38, ZFP82, ZFX, ZMAT3, ZMYM2, ZNF121, ZNF286A, ZNF30, ZNF365, ZNF429, ZNF827, ZNF831, ZNF84

Column: 7342472.f3.xlsx-Upregulated_probes-Unnamed_0
Caption: Supplementary Table 2: the complete list of differentially expressed genes (DEGs) identified in PBMC of SSc patients  Click here for additional data file
Genes (176): ABCA13, ACP3, ACVRL1, ADAMTSL4, ADAP2, ADM, AGPAT2, AGTRAP, ALDH3B1, AMY1B, ANG, ANKRD33, ARG1, ASGR2, ATP6V0B, BEX1, BLVRB, BPI, BRI3, BST1, BST2, C1QA, C1QB, C1QC, C2, C3AR1, C5AR1, CCR1, CD163, CD177, CD33, CDA, CDC42EP2, CEACAM1, CEACAM6, CEBPD, CEBPE, CFP, CHST13, CIMAP1B, CLEC3B, CLEC4D, COL17A1, CSTA, CTSG, CTSZ, CYSTM1, DEFA1, DEFA1B, DEFA3, DOK3, DSC2, DYSF, ECHDC3, ECM1, EFCAB11, ELANE, FAH, FBN2, FCGR1A, FCN1, FPR1, FXYD6, GASK1B, GNA15, GPBAR1, GRIP2, GRN, H1-0, H2AC18, H2AC20, HCK, HK3, HLA-C, HOMER3, HP, HPSE, HSPA1A, IFI27, IFI30, IFI35, IFITM3, IGFBP2, IGSF6, KIAA0319L, KLHDC8B, LCN2, LILRA5, LMO2, LRG1, LRP3, LST1, LTBR, LY96, MAFB, MCEMP1, MEFV, MGST1, MS4A4A, MSRB1, MTARC1, MYBPC3, MYL9, NACC2, NCF2, NCF4, NCKAP5L, NECTIN2, NFE2, NIBAN2, NLRP12, NOD2, OAF, OLFM4, OPLAH, ORM1, OSCAR, OTOF, P2RY2, PAQR4, PDLIM7, PFKFB4, PILRA, PKD2L1, PLAUR, PLXNB2, PNPLA1, PRAM1, PTPN20, PYCARD, QSOX1, RAB34, RBM47, RBP7, RENBP, RHOB, RIN2, RNASE1, RNASE2, RNASE3, RNF135, ROGDI, ROPN1L, RRAGD, S100A11, SAMD4A, SERPINB2, SERTAD1, SIGLEC16, SIGLEC5, SIRPA, SLC11A1, SLC16A3, SLC22A4, SLPI, SMARCD3, SMCO4, SPI1, SULT1A1, TACSTD2, TBC1D2, TCN2, TGM2, THEMIS2, TMEM167A, TNFSF13B, TOR4A, TP53I3, TRIM7, TSPO, TTYH3, UBTD1, UNC93B1, YIF1B, ZBTB7B, ZYX

Column: 7342472.f3.xlsx-Upregulated_probes-Supplementary_Table_2-4_List_of_up-regulated_probes; 7342472.f3.xlsx-Upregulated_genes-Supplementary_Table_2-5_List_of_up-regulated_genes
Caption: Supplementary Table 2: the complete list of differentially expressed genes (DEGs) identified in PBMC of SSc patients  Click here for additional data file
Genes (175): ABCA13, ACP3, ACVRL1, ADAMTSL4, ADAP2, ADM, AGPAT2, AGTRAP, ALDH3B1, AMY1B, ANG, ANKRD33, ARG1, ASGR2, ATP6V0B, BEX1, BLVRB, BPI, BRI3, BST1, BST2, C1QA, C1QB, C1QC, C2, C3AR1, C5AR1, CCR1, CD163, CD177, CD33, CDA, CDC42EP2, CEACAM1, CEACAM6, CEBPD, CEBPE, CFP, CHST13, CIMAP1B, CLEC3B, CLEC4D, COL17A1, CSTA, CTSG, CTSZ, CYSTM1, DEFA1, DEFA1B, DEFA3, DOK3, DSC2, DYSF, ECHDC3, ECM1, EFCAB11, ELANE, FAH, FBN2, FCGR1A, FCN1, FPR1, FXYD6, GASK1B, GNA15, GPBAR1, GRIP2, GRN, H1-0, H2AC18, H2AC20, HCK, HK3, HLA-C, HOMER3, HP, HPSE, HSPA1A, IFI27, IFI30, IFI35, IFITM3, IGFBP2, IGSF6, KIAA0319L, KLHDC8B, LCN2, LILRA5, LMO2, LRG1, LRP3, LST1, LTBR, LY96, MAFB, MCEMP1, MEFV, MGST1, MS4A4A, MSRB1, MYBPC3, MYL9, NACC2, NCF2, NCF4, NECTIN2, NFE2, NIBAN2, NLRP12, NOD2, OAF, OLFM4, OPLAH, ORM1, OSCAR, OTOF, P2RY2, PAQR4, PDLIM7, PFKFB4, PILRA, PKD2L1, PLAUR, PLBD1, PLXNB2, PNPLA1, PRAM1, PYCARD, QSOX1, RAB34, RAB44, RBM47, RBP7, RENBP, RHOB, RIN2, RNASE1, RNASE2, RNASE3, RNF135, ROGDI, ROPN1L, RRAGD, S100A11, SAMD4A, SERPINB2, SERTAD1, SIGLEC16, SIGLEC5, SIRPA, SLC11A1, SLC16A3, SLC22A4, SLPI, SMARCD3, SMCO4, SPI1, SULT1A1, TACSTD2, TBC1D2, TCN2, TGM2, THEMIS2, TMEM167A, TNFSF13B, TOR4A, TP53I3, TRIM7, TSPO, TTYH3, TYMP, UBTD1, UNC93B1, YIF1B, ZYX

Column: 7342472.f3.xlsx-Upregulated_genes-Unnamed_0
Caption: Supplementary Table 2: the complete list of differentially expressed genes (DEGs) identified in PBMC of SSc patients  Click here for additional data file
Genes (173): ABCA13, ACP3, ACVRL1, ADAMTSL4, ADAP2, ADM, AGPAT2, AGTRAP, ALDH3B1, AMY1B, ANG, ANKRD33, ARG1, ASGR2, ATP6V0B, BEX1, BLVRB, BPI, BRI3, BST1, BST2, C1QA, C1QB, C1QC, C2, C3AR1, C5AR1, CCR1, CD163, CD177, CD33, CDA, CDC42EP2, CEACAM1, CEACAM6, CEBPD, CEBPE, CFP, CHST13, CIMAP1B, CLEC3B, CLEC4D, COL17A1, CSTA, CTSG, CTSZ, CYSTM1, DEFA1, DEFA1B, DEFA3, DOK3, DSC2, DYSF, ECHDC3, ECM1, EFCAB11, ELANE, FAH, FBN2, FCGR1A, FCN1, FPR1, FXYD6, GASK1B, GNA15, GPBAR1, GRIP2, GRN, H1-0, H2AC18, H2AC20, HCK, HK3, HLA-C, HOMER3, HP, HPSE, HSPA1A, IFI27, IFI30, IFI35, IFITM3, IGFBP2, IGSF6, KIAA0319L, KLHDC8B, LCN2, LILRA5, LMO2, LRG1, LRP3, LST1, LTBR, LY96, MAFB, MCEMP1, MEFV, MGST1, MS4A4A, MSRB1, MTARC1, MYBPC3, MYL9, NACC2, NCF2, NCF4, NECTIN2, NFE2, NIBAN2, NLRP12, NOD2, OAF, OLFM4, OPLAH, ORM1, OSCAR, OTOF, P2RY2, PAQR4, PDLIM7, PFKFB4, PILRA, PKD2L1, PLAUR, PLXNB2, PNPLA1, PRAM1, PYCARD, QSOX1, RAB34, RBM47, RBP7, RENBP, RHOB, RIN2, RNASE1, RNASE2, RNASE3, RNF135, ROGDI, ROPN1L, RRAGD, S100A11, SAMD4A, SERPINB2, SERTAD1, SIGLEC16, SIGLEC5, SIRPA, SLC11A1, SLC16A3, SLC22A4, SLPI, SMARCD3, SMCO4, SPI1, SULT1A1, TACSTD2, TBC1D2, TCN2, TGM2, THEMIS2, TMEM167A, TNFSF13B, TOR4A, TP53I3, TRIM7, TSPO, TTYH3, UBTD1, UNC93B1, YIF1B, ZYX
